Paper: PMC13510823
Gene lists read by software from the paper's tables and supplementary files (Rummagene). Names were converted to human gene symbols, whatever the organism studied; row order is not kept.

Column: v1.xml-Table_1-Gene_Symbol
Genes (7): BAD, BAK1, BCL2, NFKBIB, NFKBIE, PIK3CA, REL
